Paper: PMC7816468 (part 2 of 2)
Gene lists read by software from the paper's tables and supplementary files (Rummagene). Names were converted to human gene symbols, whatever the organism studied; row order is not kept.

Column: 12014_2021_9311_MOESM2_ESM.xlsx-Table_S15_-_time_anticoagulant-Gene
Caption: of differences in protein levels across experimental conditions studied in designed experiments (Additional file **3**)  Additional file 2: Tables S11–S16
Genes (2088): COQ5, CCDC39, VTN, PLEK, HSPA5, ELSPBP1, CRYBB1, GPR155, LRRFIP1, SSBP4, SLC44A1, PLG, NETO1, SMOC2, LILRB4, IL27, SLC18B1, LANCL2, RPLP0, CETP, DHRS11, S100A4, SERPINA11, NOSIP, FAM169A, PPARA, ACE, NTF3, PDE10A, MYH9, CHRNA5, CAMP, FSIP2, PNPLA7, CFAP57, CBLN2, TIE1, PCYT1A, OXGR1, SLC27A6, FLOT1, SULT4A1, KIAA0513, CPN1, RADIL, ACTB, UCKL1, SH3BGRL2, COQ6, FLT4, PALS1, PNMA3, SLC8A3, NRP1, RAD52, CATSPERB, PPP4R3B, TGFBI, ACAD8, MINPP1, MTCL2, C8G, USP24, MTSS1, ASGR2, MAP3K5, USP35, TEX11, XIRP1, CEP290, SELL, ITGB1, HS6ST2, CALU, NEBL, DCN, PPIL6, SLC9A5, SYNGAP1, HNF1B, ZFAND4, GSTM4, ADGRG6, RASSF2, WWC1, ANG, DUSP22, FAP, APOB, LNPEP, SERPINB1, TIMP2, PI16, FKRP, ZFHX3, KLHDC3, WDR81, COL4A5, TWIST2, OVOL2, TRAPPC14, NOTCH2, THAP5, GPNMB, PRR33, CPZ, ZNF589, CHL1, MCAM, H2AZ2, TXLNB, USP9Y, BFSP1, GRHL3, DNAH12, PCSK9, TTLL13, CD14, PITPNC1, MYT1L, PRTG, ENG, PDE8A, ADAMTSL2, AASDH, PRDM1, ZNF827, SAMD15, WSCD2, CRTAC1, C1S, LARP1B, CCDC146, AMACR, C6, ENDOD1, PCDHA13, MRPS24, PFN1, GRAP2, RARRES2, CACNB1, ZNF516, BRINP1, NDUFS6, ECE1, CLCA4, INTU, MMP9, OIT3, CNDP1, KIF4B, PRIMPOL, ZNFX1, IGFALS, TRIP11, SACK1B, FAAP24, YWHAH, INPP5F, JMJD1C, KIF21B, LTV1, PRPF6, NRAP, ETAA1, NPAS3, SERPINA4, MECOM, MTREX, IGSF11, SUMO1, HMCN1, LILRA3, PCMT1, CSPG5, SFI1, ZSCAN12, GLDC, MAP2K6, B3GNT2, SPATA17, FKBP1A, ARHGEF2, PLA2G7, NCAM2, TXNRD1, COBL, KIF12, CACNA2D1, PYGL, FBXW2, AGO2, THBS2, KIF17, APC, SPP1, IL17B, VCL, CC2D2B, NCAM1, ARVCF, DHRS4L2, CCDC136, DNAH2, APOF, RABEPK, SH3BP1, LAMP2, CTSS, LILRA5, MYRFL, DSG2, KIF3A, CMKLR2, SEMA6C, PDE4DIP, SND1, EDIL3, RAB27B, HCLS1, CCDC175, CA1, DSCAML1, APPL2, HBD, BORCS5, SPATA31G1, ZNF518A, CFD, HGFAC, CAMTA2, PTPN13, YWHAE, TRPV6, FLNA, AJM1, CTAGE15, SPARCL1, HEATR3, ANXA5, RBFOX2, OAF, SORBS3, MYO9B, CAVIN2, FOXN2, PPFIA1, SPEF2, LHX1, PGD, SPMIP4, MFAP4, ATP5IF1, SLC8A2, POSTN, CFHR5, DMBT1, COX16, SLC12A7, MTOR, ACTC1, RTL9, FLG2, DOK3, DAO, CCNB3, NPR1, ABTB2, NAT14, LIMS1, BST1, C2, PPP1R2C, ZFP30, NEB, GSTP1, PRKCSH, ZNF322, CDC20B, ACTR1B, MSL1, KLHDC2, PARVB, ABRACL, CD226, MTFMT, NKRF, HBA1, COTL1, FCGR2A, TLK1, STAG3, ZNF74, LPA, F2, FOXD4L5, AR, CSRP1, C2orf15, MAP3K8, ARPC1B, TMCC1, PRRC2B, NEK11, BRPF3, ANOS1, SLC30A10, PIGM, HBB, C4B, MAP4K4, RBL1, SCGB1D1, ICE1, HIRIP3, C1orf94, TAF1L, SATB2, GOLGA6L6, LDHB, SMARCC1, EPG5, BTD, LSM14B, DNAJB2, SPAG5, MARF1, CLSPN, SMG1, C1QTNF12, SPP2, ITGA6, CARS1, GDI2, ZNF112, SCG2, SPTBN2, SEC23B, HSP90B1, KIAA1958, CLK1, TBX6, TWF2, MYL12A, LMAN2, SAYSD1, PROC, UNC5B, TXNRD2, NAA35, SMTN, RPL10, PPP6C, YTHDC2, IL6R, PAIP1, ZBTB16, CHRDL1, CAMK2B, ALDOA, CFB, CIT, KBTBD6, IFI16, MFSD1, RACK1, PLPP1, SDK2, KCTD6, PCDH15, BIN1, PCGF2, EZHIP, PLTP, OMA1, RIBC1, TET2, COL6A3, CADM1, FN1, MYZAP, CALR, TPM3, FBN2, CENPE, APOH, DNAH5, TGFBRAP1, EMILIN2, TPI1, LRFN2, GON4L, BBS9, AUTS2, DGKZ, SLC3A2, PGLYRP1, C1QA, RNPEP, REPS2, GALNT17, OTOF, DST, PAWR, GSTK1, DEPDC4, USP36, SIX5, BICD2, PCBP3, TTLL3, PPFIBP1, TMC8, CTSD, OSTF1, BICDL1, CYP4F2, SORL1, MKNK2, CCL14, PIKFYVE, PRKN, RUFY2, CWC22, NCOR1, TTN, ATP7A, ACAT1, KIF1B, CLASP2, MPP4, DELE1, TET1, HYDIN, C4BPB, EPC1, MYH10, DGKG, NPNT, LRRC57, UBN2, DNAH3, CEP44, SYCP2L, NWD2, P3H1, MT1E, DOK7, CTTNBP2, SELE, RSPO3, HERC2, FHIP1A, PHLDB1, CALD1, MDN1, CEP250, H4C1, DLST, PDLIM7, SERPINA7, CCDC33, ORC3, KMT5B, ESAM, ITSN1, POU5F1, DDRGK1, FGF13, MRPS25, TTLL6, VRK1, BCL2L14, NRG2, SNCG, SERPINA10, TTC1, CORO1B, GPR34, ABCA13, OBI1, CADPS, RAB1A, KIT, EIF2B3, WNT5B, LRG1, MGA, KRT33A, TALDO1, BTBD8, C8B, TENM2, DEPDC5, CAMK2D, FHL1, WDR33, SLC4A2, CTSG, ACTN1, PLCB4, EVI5L, HNRNPAB, LAMB1, UTP4, ENTR1, PAF1, PTPRG, DIRAS3, COL6A6, ANKRD36, CEP55, CREG2, TUBGCP4, CFI, SIPA1, PTPDC1, ACKR4, ZKSCAN7, CMYA5, VGLL1, ZNF639, MANSC4, ZFPM1, MYH15, ARHGAP23, FCN2, PTPRS, ZFHX2, ENO1, EIF2D, TXNIP, FHAD1, TNC, SLC7A7, NR3C1, DIP2C, RUSC1, MID2, ITGB2, CGNL1, WDFY3, CCDC172, B3GLCT, EXTL2, TUT4, KIF7, EVI5, PTPRD, COL20A1, HECW1, PLEKHH1, EMD, GAGE12H, WDR47, ADAM17, PRICKLE2, MTMR10, MRPL14, ZNF496, GFM1, ZNF585A, ATP8A2, PRG4, NUP88, SCUBE3, ZBTB14, CEMIP, CPLANE1, WDR87, F11, URB1, ARHGAP32, RNF40, C5orf47, ZCCHC9, TRIM7, POLE, COL24A1, PPL, IGFBP2, CACNG8, CLCA2, OR13D1, ARMH3, C8A, PLGRKT, MTUS1, SERPINF2, SEMA3D, SGSM3, OTOG, DOK4, TOPBP1, USH2A, RNF19B, PROCR, FBXO15, KRT1, COLEC11, NEK3, ALPK2, CDH2, LRIG1, GRID2, SERPINA5, C15orf62, EIF4G1, UGT2B28, CNTROB, BIN2, MFSD6, ZNF474, RRP1, PEPD, RGL2, ULK1, DYNC2H1, C1RL, FREM2, RYR2, CDH5, SMG9, PTPN23, CAP1, SOD1, KRT9, NEK2, MLNR, NDUFAF1, DMD, DPEP2, XDH, TNNI3, AKAP11, SLC26A6, DNHD1, LSAMP, ERCC6, LARS1, ABTB1, VILL, ODR4, SYNE4, RAE1, CNTN1, TLR5, DBI, RNASE1, IGSF5, RBM12B, UPF3B, ATP6V1E2, MORC4, ADAMTS15, GGCT, ANGPT1, RASSF8, DIPK1B, ANKRD34C, ANKRD26, MROH8, FAM13A, CEP128, NOLC1, PNP, EIF5A2, PPIP5K2, LGALSL, KANSL1L, SERPINA3, GLIPR2, KAT6B, XIAP, PLK2, NADSYN1, PLA2G4C, TMPO, TLN1, AHDC1, SHPRH, PROB1, GRHL2, PEBP1, DDR2, GALNT16, LMCD1, P2RX7, PDIA5, ASCC3, YWHAZ, HLA-C, BLZF1, TENM3, RAP1GAP2, ATP6AP2, CFL1, ADCY9, TSNAX, ATRNL1, NFS1, F9, YWHAQ, LRRC26, INTS10, CPA4, SACK1H, TGS1, KMT2E, IGFBP7, CACNA2D2, UBE2D2, UGT3A1, SERPIND1, STAG1, HPX, UNC119B, SORCS1, MATR3, DNM3, N4BP2, GTF2E2, C9orf43, PLXDC2, PANK1, SBSN, VASP, PGPEP1, IRS1, CROCC, ASNSD1, ZNF484, DOC2A, ADAMTSL3, SETD1A, RBP4, RBM5, RAB38, ASPM, APOC4, NUAK2, SEC16A, POU4F3, DDX55, HNRNPL, CPT1B, ADAM12, DKK3, NOTCH1, EXOC3L4, MUCL3, SELP, PON3, GGH, SUCO, ARHGEF28, ADAMTS12, RBM26, MTHFD1, NR5A2, MRPS31, PPBP, DHX38, RNF169, TOX2, NASP, NECAB2, MAP7D2, TMEM40, ZNF568, PIWIL2, RAP1B, SLC4A1, AHNAK, CCDC158, ATXN2L, IDUA, FBLN1, KCNJ4, SBNO2, CPAMD8, GC, LAMA4, THOC3, ARHGAP33, ANKS1A, COMP, MRC1, THBS1, ANPEP, FCGBP, PDP2, GK2, PTK2B, SIPA1L1, FOLH1, STT3A, MINDY1, UHRF2, ENPP2, SYNE2, MPHOSPH8, ARHGAP29, ADGRA1, CALM1, ZNF169, SERPING1, TOP3B, PRDX6, NAGLU, KNG1, PZP, NANS, ZNF292, QSOX1, OR2M2, AOC3, FERMT2, NCAPG2, ISLR, RNF123, JPH2, SUGP2, KDM4B, DSTN, JAG1, RAB14, EEF1G, SMG8, POLR1E, EPHB2, PTER, LMOD2, CD44, CFHR2, GJB1, TASP1, PDE6B, JAZF1, PTPRH, MST1, ITGA3, TBC1D14, SLC11A2, ZSWIM8, RUNX1T1, LCP1, FRA10AC1, THAP4, WDR1, SECISBP2, ABCC1, RIOK1, HMGB2, GRK4, PGLYRP2, IFT57, SLC35D4, KTN1, PRRG4, TIMP1, DOCK1, MUC5B, CD101, PLCG1, MGAT5, OLFM1, CIDEC, ZNF730, IL17RE, MED16, TKT, ITIH2, NRG3, PF4, KALRN, VWA5B2, PAM, DAG1, MYBPC2, ELN, MAN2C1, SRR, USP42, S100A8, IQGAP3, DNAH11, NBL1, PRKDC, CA3, SERPINB3, FAM117A, VASN, UNC13B, MOV10L1, DYNC1H1, VIM, NCOA5, PGK1, PAK3, VCAM1, SCARA5, HOOK3, KMT2A, EFHB, CHSY3, FREM1, CTTN, ANXA3, ECSCR, MYOM2, ANKRD60, SLC4A10, GOLGB1, UNKL, RBM41, MAST2, BHMT2, KIFC1, CAPZA1, KPNA7, MASP1, CAPN3, UTRN, ADAMTS16, NOL11, ECM1, LCP2, CDH13, KLKB1, HTATSF1, MASP2, JUNB, ETNK2, RTN4RL2, BCAS3, SOD3, SYNE1, LIPF, ZYX, CERKL, PHACTR1, C1orf87, PHGDH, CLCN2, APOM, LUZP1, SPEN, UTP20, TRIP12, RAPGEF3, MYH14, AMY2B, APOC1, PFKM, LRP1, MOXD1, ESCO1, FSTL1, CLEC3B, ERCC6L, NSMCE2, PRMT6, ITGB8, APCS, MAN2A1, STN1, GIP, NUP205, MFSD6L, CSF2RA, NUP58, ENTPD1, C4BPA, TRAPPC5, CSNK2A1, SMS, PCOLCE, CCDC3, ATP5MG, ARL6IP4, APOL1, ZNF835, ITPR3, ZNF221, ST3GAL4, BBOF1, EPHA7, C19orf73, F12, SULT1C3, CYP21A2, TNPO1, PAK1IP1, PTPN3, ITGA7, XPOT, CBFA2T2, NAV1, FBXO40, CNOT2, CKM, KLHL32, TARS1, RAB6A, TEKT5, NUDT12, AHNAK2, GART, LCT, USPL1, LBP, TPM4, ADAMTS7, DVL2, KIAA1217, HCFC1R1, CNNM2, FBXO47, KNL1, BRCA1, C4A, SPMAP2L, VPS35, KIF21A, GPI, AMIGO2, USP7, MMP1, EIF5B, FAT4, EXD2, GOT1L1, EFHD1, DNAH14, PIP5K1B, PEDS1, P2RX2, NELFA, PRAP1, PCYOX1, YWHAG, KRT2, PKM, CEP164, MAP3K13, ARF3, CYLD, ZNF224, PEBP4, METTL5, TMEM94, ALDH1L1, PLCH2, SH3TC1, PNKD, GFAP, LZTR1, SERPINF1, MRPS5, TRIM16, METTL4, ZNF491, TRAF2, CSTF1, CLBA1, BCL7B, PLS1, ARPC4, ZNF623, ALCAM, REV3L, WNK1, F7, PDE7A, MED30, HROB, GPR37L1, GOLGA3, ARHGDIA, ANLN, ATP6V1G2, KHDC4, GSR, RSU1, HSPA8, GEMIN2, DACT1, NVL, CD93, HACL1, PLCE1, BRWD1, ZNF618, ZNF606, PIEZO2, VWF, SPATA18, HSPG2, ALMS1, PTPN6, IBSP, PHLDA1, INTS8, CFLAR, SHC3, DOCK9, CLDN7, UACA, ZNF287, KANK2, PLXNB2, SLC25A34, F10, GALNT9, LAMC3, CTC1, SYDE2, RABGAP1L, SMC5, UMODL1, HIPK1, MBL2, INHBC, NCAPD2, GAD2, CASP8AP2, SPATA31E1, ZNF76, CTSH, ACTL7A, NF1, NUP98, CTH, HS6ST1, SFN, PELI1, LTN1, SHBG, GNA11, FBN1, C1QTNF3, SNAP25, KLRB1, GNB5, NSD2, MED8, JMJD6, PPP3CB, JMY, SYNM, EPS8, PIK3R3, FRAS1, S100A9, ZBED3, CHST9, ACAD11, UBA1, PLXNC1, CYP2A6, CYP4F11, BORCS8, SLAIN2, COX5B, TUT7, MMRN1, MAD2L1, TTC12, LTA4H, RELCH, SLC26A3, UGGT2, OR6Q1, DNASE2, F5, MCTS1, DUS2, TSC2, MAEA, ST3GAL3, OSBP, F13B, HMG20B, CASP12, XIRP2, SLC33A2, SNAPC1, TRPM3, TANK, C1QC, WDR62, PPIB, SLC22A8, CYP20A1, CYTH2, DPH1, EPB41, CTBS, FETUB, NSD1, CEP68, AZGP1, GRTP1, OGN, LLGL1, CAPSL, PGR, TAB3, COL6A1, ITIH4, RAB11FIP5, CLTB, ELF4, BCL9, ADARB2, TMEM135, SOCS7, ITIH1, IKBKB, AMOTL2, DGKI, CP, KRT10, DDX6, ZFYVE26, TPCN2, ZNF585B, DYSF, CPN2, NOA1, TRPC6, GP5, PROZ, SELENOP, CYP51A1, SPAG9, NADK, SLC30A5, SEC14L5, CLEC18B, ROBO4, MAN1C1, ALDH1B1, LCAT, PLEKHA6, NUP210, SQLE, LOXHD1, PPARD, MDH1, HDHD2, ITGB4, S100A6, L3MBTL1, TRPA1, RNPC3, ACD, MYO6, TNNC2, DIO1, CMPK1, APOE, SLC37A1, ARFGEF1, PDE2A, RANBP3, SSB, RAD50, ALAS2, JAK1, DNAH17, STARD9, SETBP1, CSMD1, NFKB1, CSRP3, HEXIM2, TARS3, LILRA2, RAB36, ZNF101, PDK4, SHROOM1, H2AC12, NLGN1, LNX2, CNN2, TACO1, ARL13A, MCM2, PLK3, EIF3B, VSX1, HABP2, IL1RAP, DCAF13, UBC, DDX4, MDGA1, AGBL2, FAM3C, TBC1D8B, F13A1, SMC3, EXOC8, PIK3R2, MYL6, CTBP2, SLC32A1, C1QB, ACBD6, ICAM1, PARP4, ITLN1, SPNS3, SLF2, PFKL, TLR6, NRG1, SFXN2, PSMD14, SERPINA6, WDTC1, CCP110, COL12A1, CABP4, KLK8, GSTO1, P4HTM, CA2, RCSD1, PTPN20, TTLL5, MET, KANK1, DLGAP3, PTX4, TANGO6, TXN, ZNF280D, HMGCR, TGFBR3, SRGAP3, CPNE4, PFKFB2, CEP135, SIRT2, HSPA6, CKAP5, PARP6, UEVLD, DTNBP1, NKTR, PCARE, LDHA, GP1BA, MCRS1, CST3, FAM185A, NRDE2, LETMD1, APP, PPIL3, TRPV1, ANKRD65, HIRA, NEO1, DOCK6, STAB1, CERT1, MUC19, MLC1, ELMOD3, IL4R, ADI1, SRRM2, ALDOC, RNASE4, CLTC, ADAMTSL4, PPP1R1A, PCYT1B, USH1C, LYVE1, PLXNB1, SH3BGRL3, CCDC40, BASP1, TENT5D, CORO1A, FHIT, MAN1A1, TFAM, RERE, CPPED1, H1-6, BDP1, HFM1, SNX29, DCTN1, EZR, FPR3, NFX1, FANCG, MPRIP, LONP1, ITPRID2, TBC1D20, PCBD2, TTK, AFM, CYCS, SCNN1B, TRIM22, DNAAF11, NDUFAF7, RETREG3, ZP1, DCT, TAAR1, CCDC170, SLC9A6, SAR1A, EFL1, CALR3, MAPK9, NID1, FHOD1, SSNA1, ATP5PD, CRISP3, ITPR2, LTBP1, ZNF831, RPGR, ARF4, MAFK, IGF1, FAM32A, ZNF449, FCGR3B, RWDD1, REN, RAF1, NELFB, KIAA1671, QKI, PHC3, CCDC150, UMOD, C1R, DTL, STOM, GPBP1L1, CGN, PBK, HR, LY6G6F, CPB2, ACBD5, GNG10, S100A11, PTGDS, EFEMP1, SLC26A4, SNX8, PNOC, SETDB1, VWA5B1, C10orf120, LIMCH1, ADGRV1, ADIPOQ, NRIP1, FERMT3, GLRX, THBS4, NCOA1, CCNB2, MYH7, TJAP1, TTC3, BROX, DUS3L, ICOSLG, ACADS, CEP170, FNIP1, SSC5D, JAK3, CALML6, MED15, PDLIM1, KCMF1, NPHP3, RASA3, P4HB, LGALS3BP, EML5, UBA7, MAP3K15, NBEAL2, ANTXR1, PEG10, TRIM28, KRT18, IRAG1, LUM, UBE2N, GSS, CD109, PREX1, SCGN, SHQ1, PLXNB3, APOD, MAP3K20, MMP8, EIF3D, LZTS2, VPS13D, FLRT2, MRPL37, DCP1B, GCSH, EIF4B, SUZ12, TBC1D2B, CLU, STAT4, FGD3, JUP, USE1, FAM20C, PER2, CLIC1, FGD6, ARHGEF40, NPAS1, PHRF1, ZFHX4, RRM1, ATIC, RCN2, HSP90AB1, CSTPP1, CYFIP2, TRPM4, PON1, CRYBG3, MYD88, ZSCAN25, RAD21L1, RPL21, ZMYM4, CDK12, NIPBL, TNNI2, AHSG, BTAF1, DDB1, ZNF791, CRMP1, DENND3, NOC3L, ANKRD35, TEX13C, GSN, ZNF300, ENPP6, FAM186A, CCT8, SAMD9L, SMC1A, GOLGA4, XYLT1, ZNF506, TSHZ3, CD5L, DNMBP, NNT, BOD1L1, GPR31, RIMS2, IFT70A, MYO9A, DMRT2, SIGLEC5, MAST3, TUBB4A, MTNAP1, SHANK1, S100P, ABCG1, RALGAPA1, CYRIB, CFP, TK2, WASF1, AXL, USP26, ZRANB3, ATP5F1C, ROCK1, KLK3, AIFM3, MYO15A, HIVEP2, IL6ST, AARS1, IGF2BP1, SPATA16, ANXA1, FCGRT, SPG11, SAA4, CCDC122, MTCL3, TFDP3, AP2A2, WDR7, CDH23, KIF13B, MARCO, HEG1, SIK3, IRF8, ERICH3, PADI3, CEP131, TCP11L1, INO80, ZBTB2, STRADB, B3GAT3, ATR, CRHBP, CD38, MYO5A, NXF3, ABI3BP, FRZB, CXXC1, PKD1, PRDX2, THPO, ELAPOR2, PCLO, NOAZFP, SLC25A37, WAPL, SLC35B4, L3MBTL3, JMJD8, GRIK2, BDH1, BICC1, SNIP1, PRDM2, C1GALT1, DLGAP1, IGSF9B, HLA-G, HIBCH, RDH16, SBF1, ARID4A, ALPL, PCNT, MTIF3, SEMA6A, NBPF3, RAB11FIP3, MIPOL1, PGAM1, TCHHL1, SHISA6, AGAP2, MIOS, FIP1L1, SCML2, PATE3, MPO, LARP1, NFXL1, TFRC, CFH, C9orf50, ROCK2, KCNA1, ATRN, APOC3, COLEC10, DNAI7, DTX3L, DOP1A, PIWIL1, DDX43, COPG1, TBC1D1, PNPT1, MPDZ, DBH, ZNF644, INPP5B, R3HDM2, DEAF1, ARID1A, YWHAB, SLC39A4, PIK3C3, LAMC1, PCDHB3, IQSEC2, THSD7A, GAPDH, ACTR5, TFPI, CYFIP1, IGFBP3, PF4V1, VPS37A, SSH1, SPARC, BAHCC1, ZFYVE16, USP10, CAMK2N1, CD55, TSSK6, RPA2, TUBG2, EFCAB5, HORMAD1, MKLN1, ACAN, ZNF774, HKDC1, CAT, BAALC, LPCAT4, PROS1, APOA4, HSPA9, SH3BGRL, CC2D1A, XPO7, FCGR3A, UBR2, TTC21B, ITIH3, IGFBP6, IGF2R, MEGF8, TPR, MAGED2, USP19, CNTFR, DHX35, ST13, VNN1, TGM3, ERBIN, DKK2, PLIN4, SPECC1, LCN2, ACTBL2, RAB11A, TRAPPC10, APOC2, CFHR1, TLE2, ATOH8, TBC1D2, TUB, MTR, KIF9, ITGAD, CD163, UTP6, C9, CASD1, ATP10B, CFAP46, R3HDM1, LAMA2, SIK2, TNXB, RSPH6A, KCNH1, FANCA, OMD, RARS1, RPGRIP1L, DLG5, PLCXD2, FBXO43, STK32A, ST6GALNAC1, MGRN1, ELF2, DLC1, PTPRF, LZTS3, GPRASP2, COL14A1, LAMP1, NR1I2, MMRN2, STK33, CIBAR1, SDK1, VEGFD, MAP9, CCDC34, HS3ST6, PKHD1, PDS5A, MORC1, RHOXF1, GAK, ENTHD1, MED17, DHX36, PIGK, CYREN, IL7, MSN, RPS6KA3, DTNB, XYLT2, OBSCN, PRDM12, EID3, SETD2, ANAPC4, BCHE, CR2, C7, MTMR11, DLL4, PRMT3, USP53, FAM120B, SAMD14, DDX3X, LONRF1, MMS22L, DZIP3, ZNF697, PXN, TBL1X, ADAMTS13, GPLD1, PPP2R3C, FEM1B, BPGM, PVR, LRP2, IGFBP5, KBTBD2, OGT, ACHE, PPP1R37, CLEC16A, B2M, GPATCH8, DGKA, BLVRB, PIWIL3, ZC3HAV1, HRG, HDAC5, PIGR, MYCBPAP, FARP1, TMT1B, UBE2L3, NOL3, FABP2, SPOCD1, CD96, EDA, DCPS, HRNR, BPTF, MYO3A, GPX3, RAI1, TRIM24, ZNF529, SAMD9, CAVIN4, TDRP, BARX1, MAPRE2, PYROXD1, CDKL5, CD84, RAPGEF6, CORO1C, SKIDA1, PWP2, FER1L6, MYNN, GMFG, CPSF1, TECTB, FRMPD2, LASP1, ATP1B3, SPATA3, HNF4A, GOT1, ESPL1, AHI1, HELZ2, SCARF2, CFHR3, DNAJC10, UPF1, GPC3, ZNF208, ANKRD49, DNAJA2, DERA, RETREG1, GARNL3, UBAP1, ZNF286A, MFHAS1, CSAD, NOP58, DARS1, STC2, NMT2, AGT, SPG21, ENDOV, SYT7, RAB7A, PFKFB1, HOMER2, PDIA3, GGN, B4GAT1, ALDOB, NUP210L, PIK3C2G, TAGLN2, OAT, ICAM2, S100A12, LMNB1, IL1A, AHSP, ENSA, HOMER1, FHIP1B, AGAP1, ZC3H12B, ETF1, HYOU1, ACOX3, PXDNL, ANKRD62, TCEAL9, PRX, KIF20B, ADGRF5, ZNF841, A1BG, FCN3, IRAK1, IRF2BPL, IFT46, UBR4, CENPF, PDLIM2, GM2A, DNAJC15, LTF, OTOP1, ZNF629, HMGCS2, HUWE1, RYR3, CD8B2, F2R, TUBA8, HAPLN3, HMCN2, SERPINC1, ZPBP, MSH5, MBLAC1, MMP2, HOXD3, AMBP, SNRPD1, PIGL, GRIP1, MKRN3, SRGN, PRDM14, AAAS, ARHGDIB, SLCO3A1, GNPTG, HEMK1, CFAP210, CXCL14, CFAP54, PRKD1, SPATA22, PCDHGB5, GAD1, GLI2, TRIM5, UBR1, C5, CLC, BABAM2, CD36, DPY19L4, CSF1R, PPIA, ENOSF1, DOHH, PGK2, ZNF653, ZNF136, PARK7, SLC9A9, TAOK2, CEP295, TREML1, DUOX2, GPX1, FAM161B, PTPRJ, SYNJ2, FBXO3, CCDC54, NRP2, COL18A1, RASGEF1C, BTRC, NPSR1, HAUS2, RFTN2, TACC1, ANGPTL3, SPAG17, TNN, LYZ, C3orf49, DEFA1, ZBTB41, MNDA, SOX5, DGKB, LAMP3, IGF2, HNRNPA2B1, IGFBP4, PCCB, SPART, OPTN, TICAM2, MEGF10, MCM4, GP6, TBC1D19, RUSC2, GHRL, VPS13A, KLHDC8A, EEF2K, PSPH, GPR75, MACF1, NEK9, MMP25, RTEL1
